Paper: PMC8930985
Gene lists read by software from the paper's tables and supplementary files (Rummagene). Names were converted to human gene symbols, whatever the organism studied; row order is not kept.

Column: 41598_2022_8618_MOESM1_ESM.docx-0-pg_ml
Caption: the TMZ group compared to the controls, while this increase was inhibited by combined AF**1**  Supplementary Information
Genes (5): IL10, IL2, IFNA1, IL6, IL4
